Gene lists read by software from the paper's tables and supplementary files (Rummagene). Names were converted to human gene symbols, whatever the organism studied; row order is not kept.

Genes (27): VCAM1 NR1H2 EGR1 PTGER2 NR1I2 PPARA CXCL9 PPARG HLA-DRA NR1I3 PLAUR MTF1 NR1H3 CREB1 AR VDR NR1H4 POU2F1 RORB CD40 NR4A2 SELE ESR1 RORC PPARD RORA AHR
Column: v1.xml-Table_1-Gene_Symbol

Paper: PMC6087490
